Paper: PMC1803786
Source: Rummagene, which extracts columns of genes from supplementary tables. Genes are given as human symbols even where the study used another organism, and not in the table's order.

Column: 1476-4598-6-10.nxml--Symbol
Caption: synthesized cDNA. Primer sequences and expected length of the products are provided in Table **3**  Primers used for RT-PCR and Sodium Bisulfite sequencingCAV1SFNCST6MAGEA3EMP3CXCL6GAPDH
Genes (25): SMOC2, NRG2, AGAP1, GALNT17, ADAMTS8, H3C7, SLC25A11, FARS2, PEX14, MAD1L1, BMP7, NOS1, ASMTL, ATP2B2, FZD2, MICAL3, DIRAS2, GREM1, SOCS3, MGMT, GRAP, TEAD2, CTNNA2, RAB11FIP4, PAX8

Column: 1476-4598-6-10.nxml--Gene
Caption: synthesized cDNA. Primer sequences and expected length of the products are provided in Table **3**  Primers used for RT-PCR and Sodium Bisulfite sequencingCAV1SFNCST6MAGEA3EMP3CXCL6GAPDH
Genes (7): CAV1, GAPDH, EMP3, SFN, CXCL6, MAGEA3, CST6
